Gene lists read by software from the paper's tables and supplementary files (Rummagene). Names were converted to human gene symbols, whatever the organism studied; row order is not kept.

Genes (14): SLC22A1, ABCB11, SLCO1B3, SLC10A1, SLCO2B1, ABCC2, ABCC3, ABCC4, ABCB1, ABCG2, SLC22A3, ABCC1, SLCO1B1, SLC22A7
Column: ijms-23-07947.nxml--Gene
Caption: available proteomic information about drug transporters and carriers in hepatitis C is presented in **Table 2**  Protein abundance of hepatobiliary transporters in the available studies on hepatitis C livers (not stratified according to the Child–Pugh classification) in the whole liver tissueP-gpMRP1MRP2MRP3MRP4BCRPBSEPNTCPMCT1OCT1OCT3OAT2OATP1B1OATP1B3OATP2B1

Genes (9): SLC22A7, ABCC3, SLCO2B1, ABCG2, SLCO1B3, ABCC4, ABCB11, SLCO1B1, SLC10A1
Column: ijms-23-07947.nxml--Unnamed_0

Paper: PMC9317752
